Paper: PMC12198203
Gene lists read by software from the paper's tables and supplementary files (Rummagene). Names were converted to human gene symbols, whatever the organism studied; row order is not kept.

Column: fphar-16-1595752.nxml-TABLE_2-Gene
Genes (9): ATF4 BCL2 DDIT3 EIF2AK3 GAPDH HMOX1 HSPA5 IL1B IL6
